Source: Rummagene, which extracts columns of genes from supplementary tables. Genes are given as human symbols even where the study used another organism, and not in the table's order.

Genes (8): ACOT13, FADS1, GLYATL2, HMCN2, HMGCL, NVL, PLCD1, TARBP1
Column: v1.xml-Table_1-Gene_name

Genes (20): ALMS1, CCT7, DAGLA, DUSP11, FADS1, FADS2, FADS3, FEN1, HMCN2, NOTO, P4HA2, RAB11FIP5, RAB3IL1, RAD50, SLC22A4, SLC22A5, SLC51A, STAMBP, SYT7, TMEM258
Column: v1.xml-Table_2-mQTL

Genes (6): ACTG2, ASS1, BEST1, IRF1, KMO, PCYT1A
Column: v1.xml-Table_2-Gene_name

Genes (10): ACOT13, ASS1, FADS1, GLYATL2, KMO, MAT1A, MTR, SLC16A14, SLC51A, UPP2
Column: v1.xml-Table_3-Gene

Genes (37): ACAA1, ACOT13, ALDH5A1, APOD, C1orf232, CHML, DISP1, DLEC1, DLG1, FADS1, FAM111B, GLYATL2, GPLD1, GREM2, HEATR1, HMCN2, HMGCL, KDM1A, KMO, MAP3K21, MRS2, MYOM3, NRSN1, NVL, PLCD1, PRAME, RHCE, SIPA1L2, SLC30A2, STMN1, STPG1, TARBP1, TDP2, UPP2, VILL, ZDHHC19, ZNF593
Column: 12711_2026_1095_MOESM1_ESM.xlsx-S4-Gene_name

Genes (27): ACTG2, ALMS1, ASS1, BEST1, CCT7, DAGLA, DUSP11, FADS1, FADS2, FADS3, FEN1, HMCN2, IRF1, KMO, NAT8, NOTO, P4HA2, PCYT1A, RAB11FIP5, RAB3IL1, RAD50, SLC22A4, SLC22A5, SLC51A, STAMBP, SYT7, TMEM258
Column: 12711_2026_1095_MOESM1_ESM.xlsx-S6-Gene_name_Pig

Genes (29): ACTG2, ALMS1, ASS1, BEST1, CCT7, DAGLA, DUSP11, FADS1, FADS2, FADS3, FEN1, GGT1, HMCN2, IRF1, KMO, MYRF, NAT8, NOTO, P4HA2, PCYT1A, RAB11FIP5, RAB3IL1, RAD50, SLC22A4, SLC22A5, SLC51A, STAMBP, SYT7, TMEM258
Column: 12711_2026_1095_MOESM1_ESM.xlsx-S6-Gene_name_Human

Paper: PMC13685178
